Paper: PMC5084043
Source: Rummagene, which extracts columns of genes from supplementary tables. Genes are given as human symbols even where the study used another organism, and not in the table's order.

Column: nutrients-08-00657.nxml--Antigen
Caption: markers, cells were incubated with the primary antibodies for 30 min at 4 °C (**Table 2**)  Antibodies used for cell stainingCD45CD4CD25Foxp3CD68Ly6GCD14IL-4IFN-γIL-17
Genes (6): CD68, IL17A, CD4, IL4, CD14, PTPRC
